Paper: PMC2603330
Gene lists read by software from the paper's tables and supplementary files (Rummagene). Names were converted to human gene symbols, whatever the organism studied; row order is not kept.

Column: v1.xml-Table_1B-GeneName
Genes (16): AR, CDKN1A, CTPS1, FUCA1, GLRX, H2AC18, IFNG, IL2, IL6, KLK3, NRP1, RARB, SEMA3A, TNF, TYMS, VEGFC
